Paper: PMC6875932
Source: Rummagene, which extracts columns of genes from supplementary tables. Genes are given as human symbols even where the study used another organism, and not in the table's order.

Column: AGS3-3-581.nxml--Unnamed_2
Caption: cancers. In gastric cancer, various cancer‐related miRNAs and their target genes were detected (Table **3**)  Cancer‐related microRNAs and their target genes in gastric cancerTarget geneFBXO31PDCD4, RECKIL6RFBXW7, TOB1ProhibinDICER1RB1p21, p57, BimRUNX3IRAK1, TRAF6EGR2MAP3K11ALCAMPTEN, P27, p57FBXW7, STMN1LATS2CBX7, RBMXL1ING4
Genes (10): DICER1, ING4, IL6R, EGR2, MAP3K11, RUNX3, LATS2, RB1, ALCAM, FBXO31
